Paper: PMC5034467
Gene lists read by software from the paper's tables and supplementary files (Rummagene). Names were converted to human gene symbols, whatever the organism studied; row order is not kept.

Column: 13046_2016_425_MOESM1_ESM.docx-1-Cell_cycle_studies
Genes (5): CDK1, CDK2, CDK4, CDK6, TCEAL1

Column: 13046_2016_425_MOESM1_ESM.docx-2-EMT_studies
Genes (6): MMP2, MMP3, MMP9, SMN1, SNAI1, SNAI2

Column: 13046_2016_425_MOESM1_ESM.docx-3-Antibody
Genes (13): AIFM1, APAF1, BAD, BAK1, BAX, BBC3, BCL2, BID, HSPA5, MCL1, PARP1, PMAIP1, XIAP

Column: 13046_2016_425_MOESM1_ESM.docx-5-EMT_studies
Genes (7): MMP2, MMP3, MMP9, SMN1, SNAI1, SNAI2, TWIST1
